Paper: PMC10948470
Source: Rummagene, which extracts columns of genes from supplementary tables. Genes are given as human symbols even where the study used another organism, and not in the table's order.

Column: fpsyt-15-1375209.nxml-Table_2-Symbol
Genes (6): OXA1L, PBX2, QPCT, RAMP3, RPS6KA5, SBNO2
